Paper: PMC13673920
Source: Rummagene, which extracts columns of genes from supplementary tables. Genes are given as human symbols even where the study used another organism, and not in the table's order.

Column: v1.xml-Table_1-Gene
Genes (10): ACSS3, SOD2, MAP1LC3A, AQP9, CXCR2, ACAD11, CXCR1, DGAT2, ADM, NAMPT
